Paper: PMC3343053
Source: Rummagene, which extracts columns of genes from supplementary tables. Genes are given as human symbols even where the study used another organism, and not in the table's order.

Column: pgen.1002641.s016.xlsx-Table_S8-Unnamed_11
Caption: present on the 1M chip, passed QC, and are polymorphic in our study populations (**Table S8**)  Selection, association and GWAS results. Results from scans of selection and association analysis in the combined Pygmy-Bantu sample at the 112 SNPs identified in recent GWAS studies of height in non-Africans that were also included in our study. Values for FST, LSBL, XPEHH, iHS and association with height using the IBS matrix in the combined Pygmy-Bantu sample are given.(XLSX)  Click here for additional data file
Genes (110): ACAN, ACBD4, ADGRG6, ANKRD13B, ATG9B, BNC2, BOD1, BRCA2, C2CD4A, CABLES1, CAMKMT, CCDC3, CDK5RAP1, CDK6, CENPW, CLIC4, CNOT4, COL24A1, CPN1, CYP19A1, DIS3L2, DOCK3, DTL, DUSP23, ESR1, FANCC, FBXW11, FER, FGFR3, FLI1, FOLH1, FRS2, FUBP3, GCKR, GDF5, GHR, GHSR, GIPC2, GNA12, GRB2, GSDMC, HDAC11, HHIP, HMGA1, HMGA2, HTR1D, ID4, IGF2BP2, IL11, INSR, IPPK, KCNJ12, KCNJ16, KCNQ1, L3MBTL3, LIN28B, LPAR1, MAP3K3, MAT1A, MMP24, MPHOSPH9, MRTFB, MYH7B, MYO9B, NCKAP5, NFATC4, NPPC, NPR3, NUCB2, OR2J3, PAPPA, PCSK5, PEX2, PKN2, PML, POLR1F, POLR2A, POMC, PPARD, PPP3R1, PRKCZ, REST, RHOD, RNF135, RTF1, SENP6, SF3B4, SLC22A5, SLCO1C1, SLIT3, SMOX, SOCS2, SOCS5, SPTY2D1, STARD3NL, STAT2, SUCLG2, TENT5A, TET2, TGFB2, TLE3, TNS1, TREH, TSEN15, WWC2, ZBTB24, ZBTB38, ZNF341, ZNF462, ZNRD2

Column: pgen.1002641.s020.xlsx-Table_S12-Unnamed_6
Caption: and INS signaling pathways for association with height variation in our combined Pygmy-Bantu samples (**Table S12**)  Top SNPs associated with height near genes involved in the HGH-IGF1-INS signaling pathway. The 100 most significantly associated SNPs 100 kb up- and downstream of genes with roles in GH, IGF-1 and INS signaling defined via STRING (highest confidence, no more than 50 interactors, 200 additional nodes). Gene name, position information, raw p-values from association analysis for height (IBS matrix) in the combined Pygmy-Bantu sample and in the Pygmy sample only, are given along with analysis-specific FDR values.(XLSX)  Click here for additional data file
Genes (51): ADIPOR2, AHR, APOA5, BDNF, BRCA1, CDKN1A, CISH, CRK, DAG1, DNAJA3, DOK1, DUSP1, EEF2K, EGF, ERBB4, FGF4, G6PC1, GHR, GNRHR, IAPP, IFNG, IFNGR1, IGF1R, IGF2, IL1R1, IL5RA, IL6ST, KHDRBS1, KIT, LEPR, MYC, NMI, NPY2R, NRG1, PAPPA, PDPK1, PIK3R3, POU1F1, PRL, PTPN3, RAD51, SLC2A2, SOCS3, SSTR5, STX1A, STXBP1, TEC, TEK, TGFBR1, THEM4, VAV1
